Source: Rummagene, which extracts columns of genes from supplementary tables. Genes are given as human symbols even where the study used another organism, and not in the table's order.

Genes (11): HSPA6 WNK4 MMP1 MMP3 CHAC1 GAPDH ANGPTL4 CSF2 CRYBG1 ESM1 IL6R
Column: ca9-88-876.nxml-Table_1-Gene

Paper: PMC12718711
